Paper: PMC6987416
Source: Rummagene, which extracts columns of genes from supplementary tables. Genes are given as human symbols even where the study used another organism, and not in the table's order.

Column: fgene-10-01318.nxml--Gene_name
Caption: differently methylated genes associated with the growth of the cashmere, which are listed in **Table 5**  Candidate m6A modified genes related to cashmere finenessLOC108636561LOC102176522LOC102184693LOC108638295LOC106503204LOC102173780LOC108634870LOC102184223KRT79KRT82KRT32KRT26GJA1GJB6VANGL2ZDHHC21FZD6FRS2EGR3
Genes (11): FZD6, FRS2, KRT82, KRT26, GJB6, KRT79, GJA1, ZDHHC21, EGR3, VANGL2, KRT32

Column: Table_1.docx-0-Name
Caption: samples. Nineteen pairs primers were designed by Primer 5 software and listed in the **Supplementary Material**  Click here for additional data file
Genes (12): ZDHHC21, KRT26, VANGL2, KRT32, FRS2, FZD6, GJA1, KRT82, GJB6, GAPDH, KRT79, EGR3
